Source: Rummagene, which extracts columns of genes from supplementary tables. Genes are given as human symbols even where the study used another organism, and not in the table's order.

Genes (6): F7, GPANK1, MAB21L3, BAG6, F9, PRB3
Column: 92-6602634a.nxml--Unnamed_4
Caption: expression was seen in ATC samples (Figure 6A), and the average score was 0.71 (**Table 1**)  Score of HBB expression with immunostaining methodCaseD5E1E3F1G1G3G5F7F9Ave.

Paper: PMC2361827
